Paper: PMC11241624
Gene lists read by software from the paper's tables and supplementary files (Rummagene). Names were converted to human gene symbols, whatever the organism studied; row order is not kept.

Column: ijms-25-07033.nxml-Table_1-Abbreviation
Genes (22): JAK2, MAPK8, FOXO1, TLR4, MAP2K7, IRF6, IARS1, BDNF, IRF3, PRRT2, STAT3, PTPN1, INSR, ZHX2, CAMK2G, AKT1, SLC2A4, LEPR, DAG1, ROS1, TICAM1, MAPT
